Paper: PMC2635377
Gene lists read by software from the paper's tables and supplementary files (Rummagene). Names were converted to human gene symbols, whatever the organism studied; row order is not kept.

Column: 1755-8794-2-3-S7.xls-Supplementary_Table_6-syms
Caption: tpm. There are 940 genes that are specific to pancreatic islets [see Additional File **7**]  Additional file 7Pancreatic islet-specific genes. Genes that are enriched in pancreatic islets compared to other tissues in the body  Click here for file
Genes (884): ABCC5 ABHD17A ABHD4 ACADM ACADS ACAP3 ACHE ACKR3 ACTR1B ACTR3B ACVR1 ADAMTSL2 ADISSP ADM AGBL4 AGPAT1 AGPAT2 AGPS AGRN AGTRAP AHDC1 AK1 AKAP8L AKR1C1 AKR1C2 AKT1 ALDOA ALKBH5 ALYREF AMBP AMFR ANKS1A ANKS3 ANPEP ANTKMT ANXA10 AP1B1 AP1S1 AP2A1 AP2S1 APH1A ARAP1 ARF1 ARFGAP1 ARFGAP2 ARFGAP3 ARFRP1 ARHGAP6 ARHGDIA ARHGEF1 ARHGEF16 ARL6IP4 ARL8A ARRDC1 ARRDC2 ARSG ARVCF ASB7 ASPHD1 ATG9A ATP13A1 ATP2A3 ATP6V0D1 ATP6V0E2 ATPAF2 B3GALT5 B3GAT3 BAD BAIAP2 BAIAP2L2 BAIAP3 BBLN BCAM BCKDK BCL7B BCL9L BGN BICC1 BIK BIN1 BIN3 BMAL1 BMP5 BRK1 BTBD2 BTG2 C1QC C1QL1 C1QTNF6 C1orf210 C20orf96 C2CD4B C3 CA4 CA8 CABP7 CACNA1C CALCOCO1 CALY CAMK2B CAMK2G CAMK2N1 CAPN1 CARD10 CARD9 CBX8 CBY1 CCAR2 CCDC106 CCDC107 CCDC124 CCL20 CCM2 CCM2L CCN1 CD151 CD2BP2 CD81 CD99 CDC34 CDC42EP1 CDC42EP2 CDK10 CDK11A CDK2AP2 CDKN1C CELF4 CEMP1 CEP104 CEP72 CES1 CFAP161 CFAP20 CFAP36 CFB CFH CFTR CHD3 CHGA CHID1 CHMP4B CHPF CIB1 CLASRP CLCN2 CLCN7 CLDN3 CLPP CLPTM1 CLTB CMIP CMTM6 CNOT3 CNRIP1 CNTN4 CNTNAP5 COASY COL26A1 COL7A1 COMT COQ4 COQ8A CORO1B CORO6 CPXM1 CREB3 CREB3L1 CRELD1 CRLF1 CRP CRTC2 CSNK1G2 CTNNA1 CUZD1 CXCL6 CXCL8 CYB561A3 CYB5D2 CYB5R1 CYB5R3 CYBA CYBRD1 CYGB DAPK3 DCAF11 DCTN1 DCTN2 DDIT3 DDR1 DDX27 DDX49 DDX54 DEDD DGAT1 DGCR2 DGCR6L DIAPH1 DLGAP4 DNAH8 DNAJC4 DNAJC5 DNM2 DOCK6 DOK4 DOK5 DPEP1 DPM3 DRAP1 DTX2 DUOX2 DUS1L DUSP26 DVL2 DYNC2I2 E2F4 E2F5 ECEL1 ECH1 ECHS1 EEF1A2 EEF2 EEFSEC EFHD2 EFNA1 EGFL7 EGLN2 EIF3G EIF4G1 ELK1 ELOF1 ELOVL1 EMILIN2 EMP3 ENKD1 ENTPD2 ENTPD6 EPHA2 EPN1 ERLEC1 ERP29 ESS2 EXOC3 EXOSC7 FAAP100 FAAP20 FAM171A1 FAM20C FAM50A FANCF FAP FASTK FBXL15 FBXL18 FBXW5 FBXW9 FERMT2 FEV FGFR4 FICD FKBP8 FLAD1 FLII FLNA FLOT2 FOXA2 FOXJ1 FPGS FXYD2 FZR1 G0S2 GAA GADD45B GAS6 GATAD2B GATD1 GCG GCHFR GDI1 GHR GIGYF1 GIMAP1 GLCE GLI4 GLMP GLP1R GLYATL1 GLYCTK GMEB2 GNAI2 GNAS GNL1 GOT2 GPALPP1 GPN2 GPS1 GPX4 GRIK3 GRIN2B GRINA GRK2 GRM4 GRN GSK3A GTF3C1 GTPBP6 GUK1 HAGH HCFC1R1 HCN3 HDAC3 HERC2 HERC5 HEXA HEYL HGD HGS HIF1AN HLA-A HM13 HNF1A HNRNPL HS1BP3 HS6ST1 HSD11B1L HTRA3 HYOU1 IAPP IARS2 ICMT IDUA IFRD2 IGF2 IGFBP2 IGFBP4 IL17RC IL32 ILKAP ILRUN INS INS-IGF2 INSR INTS14 IRF2BP1 IRF7 ISYNA1 ITGA3 ITPK1 JAM3 JOSD2 JTB JUP KATNB1 KCNK16 KCTD17 KCTD5 KDM2A KDM6A KDM6B KIF11 KIF1A KIFC3 KLC2 KLC3 KLC4 KLF10 KLHL26 KLRD1 KRT17 KRT18 KRT8 L3MBTL4 LARGE2 LBH LCN2 LDLRAP1 LETM1 LIF LLGL2 LMAN2 LMF2 LMNA LRP1 LRP3 LRRC32 LRRFIP1 LSM7 LTB LURAP1L LY6E LYPLA2 MAD2L2 MAEA MAF1 MAFA MAFG MAN1C1 MAN2B1 MAOB MAPK8IP2 MAPKAPK2 MARK2 MAZ MBOAT7 MED24 MEF2D METAP1 MICAL3 MICOS13 MID1IP1 MIER2 MIF MINK1 MLLT1 MLST8 MLXIP MMP14 MNX1 MPDU1 MPG MPHOSPH8 MPST MRPL11 MRPL12 MRPL18 MRPL23 MRPL46 MRPS12 MRPS18A MRPS26 MSN MTG1 MTPN MUC5B MUC6 MUS81 MYADM MYBBP1A MYH14 MYO1C MYRF MZF1 NAPA NAPRT NBEAL2 NCALD NCBP2 NCS1 NCSTN NDN NDUFA11 NDUFB7 NEIL1 NELFA NEUROD1 NFKB2 NFKBIL1 NFYC NID1 NINJ1 NKX2-2 NKX6-1 NME3 NOSIP NPDC1 NPLOC4 NR0B1 NR1D1 NRXN1 NRXN3 NT5DC2 NTHL1 NUCB1 NUDCD3 OAZ1 OCA2 OGDHL OGFOD2 OGFR OR52E5 OTUB1 P4HB PAK4 PAK6 PANX2 PAOX PARD6A PARVB PCBD2 PCBP4 PCIF1 PCNX3 PCYT2 PDPK1 PDX1 PDZK1IP1 PELP1 PEMT PES1 PEX10 PFKFB3 PFKFB4 PFN2 PGAP3 PGLS PGPEP1 PHC2 PHPT1 PI4KB PIAS4 PICK1 PIEZO1 PIGQ PIGT PILRB PIN1 PKIG PKN1 PLCB3 PLEC PLEKHA3 PLEKHH3 PLEKHJ1 PLIN3 PLOD3 PLPPR2 PLSCR3 PLXNA3 PMF1 PNPLA2 PNPLA6 POLD2 POLDIP2 POLR2E POLR2L POU5F1 POU5F1B PPAN PPAN-P2RY11 PPDPF PPM1G PPME1 PPP1R14B PPP1R15A PPP1R18 PPP1R3F PPP4C PPP5C PRPSAP2 PRR15L PRR5 PRRC2B PRSS2 PRSS22 PSD4 PSEN2 PSENEN PSMC4 PSMD1 PSMD10 PSMD3 PTGES2 PTK7 PTMS PTP4A3 PTPRN PTPRS PTPRT PTPRU PUS1 PUSL1 QRICH2 QSER1 RAB11FIP4 RAB25 RAB26 RAB43 RAB4B RABEP2 RABGGTA RAI1 RALGDS RALGPS1 RANBP10 RANBP2 RANGAP1 RARA RASD1 RASL11A RAVER1 RBM38 REEP4 REG1B REG3A RELB RERE RFNG RFX7 RGS14 RGS19 RHBDD3 RHOA RHOB RHOG RIN2 RIPOR1 RNF186 RNF19B RNF25 RNF40 RNPEPL1 RPL24 RPS4X RPS6KB2 RPUSD1 RRAD RRP9 RTL6 RTN1 SAFB SALL4 SBF1 SBNO2 SCAMP2 SCARF2 SCN1B SCRIB SCRT1 SCTR SCUBE1 SCYL1 SDAD1 SDCBP SDCBP2 SDF2L1 SEC23A SEC61A1 SELENOM SELENOW SEMA4B SEMA6D SERINC2 SERPINA1 SERPINA3 SERPINA4 SERPINB7 SERTAD1 SETD1A SETD1B SETD4 SF3A2 SFI1 SFRP5 SFXN5 SGSH SH2B1 SH3TC1 SHARPIN SHISA5 SHTN1 SIGIRR SIL1 SIPA1 SIRT2 SIX2 SLBP SLC12A7 SLC16A5 SLC25A1 SLC29A2 SLC30A8 SLC35F6 SLC39A13 SLC39A5 SLC3A1 SLC3A2 SLC4A2 SLC5A1 SLC6A8 SLC75A1 SLC7A5 SLC9A6 SLCO1A2 SMARCA4 SMARCB1 SMARCC2 SMARCD2 SMPDL3A SMYD3 SNRNP70 SNX21 SOD3 SPATA2L SPC25 SPHK1 SPINK1 SPPL2B SPSB3 SPTB SREBF2 SRM SRP68 SRRM4 SRXN1 SSBP3 SSBP4 SSNA1 SST SSU72 ST6GALNAC4 STAP2 STAT6 STC2 STK3 STRN4 STX10 STX1A STX6 STXBP2 STXBP3 SUGP1 SURF6 SYNGAP1 SYNPR SYT12 SYT7 TAF6 TAX1BP3 TBC1D1 TBC1D10B TBCB TBCD TCIM TCIRG1 TCN1 TEX264 TFDP3 TFE3 TFEB TFPT TFR2 TGFB1 TGFBR2 THEM6 THOP1 TICAM1 TIMM17B TIMP1 TJAP1 TK2 TLNRD1 TM4SF4 TM7SF2 TMEM109 TMEM120A TMEM129 TMEM141 TMEM160 TMEM167B TMEM175 TMEM176B TMEM184B TMEM255B TMEM259 TMEM38B TMEM51 TMEM63A TMEM63B TMPO TMTC1 TNFRSF12A TNFRSF14 TNFRSF19 TNFRSF1A TNIP1 TOMM20 TOR1A TOR2A TP53I13 TPGS1 TPMT TPPP3 TPRN TRA TRAF7 TRAPPC1 TRAPPC14 TRIB3 TRIM11 TRIM28 TRIM31 TRIM50 TRIP10 TRIR TRMT1 TRPC4AP TRPM2 TRUB1 TSEN34 TSPAN15 TSPAN17 TSPAN4 TSPO TSR3 TSSC4 TST TUBA4A TUBGCP2 TUBGCP6 TWF2 TXLNA TXNDC11 TXNDC9 UBALD1 UBD UBE2B UBE2D4 UBE2E1 UBE2M UBE2Q2 UBE2S UBE2T UBTD1 UBTF UBXN6 UCN3 UGT2B15 ULK2 UPF1 USF2 USP32 VASP VAT1 VCP VGF VIM VPS18 VPS37B VPS9D1 VWA1 WDR18 WDR20 WDR6 WDR83 WDTC1 WFS1 WHRN WIPF1 WNT16 WNT4 XPO1 XPR1 XRCC6 YBX3 YIF1A YIPF2 YIPF3 YY1AP1 ZBTB17 ZBTB45 ZBTB48 ZBTB7B ZC3H10 ZC3H3 ZER1 ZFP36L2 ZGPAT ZNF146 ZNF165 ZNF428 ZNF44 ZNF467 ZNF485 ZNF513 ZNF516 ZNF524 ZNF558 ZNF584 ZNF7 ZNF710 ZNF777 ZNRD2 ZRSR2 ZYG11B ZZEF1

Column: 1755-8794-2-3.nxml--Symbols
Caption: associated with the most abundant genes, we performed GO term enrichment analysis. The top **2**  Expression levels of select transcription factors in the MPSS datasetHLXB9HNF1HNF3HNF4HNF6IPF1ISL1MAFANEUROD1NKX2-2NKX6-1PAX6
Genes (11): HNF1A HNF4A ISL1 MAFA MNX1 NEUROD1 NKX2-2 NKX6-1 ONECUT1 PAX6 PDX1
